Gene lists read by software from the paper's tables and supplementary files (Rummagene). Names were converted to human gene symbols, whatever the organism studied; row order is not kept.

Genes (13): ATRX, HAX1, IWS1, NKTR, PHAX, SART3, SCRIB, SETD2, SMN1, TYK2, UBR4, UBR5, ZNF687
Column: jvi.00810-26-s0005.xlsx-Feuil1-Table_S3

Genes (17): ATP6V0C, ATRX, GAPDH, GEMIN4, HAX1, IWS1, NKTR, PHAX, PHKA2, PHKB, SART3, SCRIB, SETD2, SMARCAD1, SMN1, UBR4, ZRANB2
Column: jvi.00810-26-s0007.xlsx-Feuil1-Table_S5

Paper: PMC13595970
